Paper: PMC6904742
Gene lists read by software from the paper's tables and supplementary files (Rummagene). Names were converted to human gene symbols, whatever the organism studied; row order is not kept.

Column: 41389_2019_180_MOESM9_ESM.xlsx-Overexp_in_Hom_vs_No_Alt-Gene
Caption: Supplemental Table 5
Genes (398): FBXO45, TMEM184A, COMP, WDR5, MKRN1, WDCP, DGKD, IMPA1, RPLP0, RPL22L1, UQCRH, ESRP1, RPS25, CCNY, RPS15A, SIX4, SDK1, EIF3J, CASKIN1, ZNF485, TESMIN, DBNDD1, NLE1, CDK5R1, MAOA, CSKMT, NUDT9, ZNF322, TSNARE1, SLC26A1, SLC25A19, CBX3, UTP14A, DNMT3B, FAP, RPL37, PPAT, RIOX2, DCAF13, ZNF677, ITGBL1, SHMT2, CAMKK2, FAM53A, MED28, TMEM120B, PCCB, ACVR2B, EDRF1, ECPAS, PPP1R14B, KLHL35, ATG9B, MCMDC2, NSUN5, MRPL30, TP53INP1, SLC4A5, HNRNPA1L2, RPL30, OSTC, MTERF3, TFAP4, POLR1D, ARHGEF26, GDPD1, SLC37A3, MGME1, ZFP41, LETM1, SLC7A1, ENTR1, PHF14, AMACR, FGFRL1, SAMD10, SACK1H, PTBP1, UQCRHL, LRRC8D, DDX39A, CMSS1, SIM2, SLC26A6, SLC46A1, ENY2, TIMM44, NOA1, GPR160, RCC2, EIF2S3, MCCC1, AIMP2, TRAP1, XPO6, CGREF1, PAIP2B, UTP23, SERBP1, MBP, ZNF566, SLC36A1, DNASE1L2, CPLX1, XTBD1, SLC35D4, PAICS, RNFT2, EIF2D, ONECUT2, TRIB3, PUS3, COMMD5, HGH1, IMPDH2, NUP42, SND1, UVSSA, YOD1, THEM6, THBS4, TIGD5, PTDSS1, FOXRED2, RHPN1, NOP16, WDR12, XYLB, FABP5, PPID, KSR2, ANKRD13B, EIF2AK1, RPS6KA4, RIPK2, RPL35A, MRPL15, EPHA10, PDCD2L, ZNF696, ZNF16, RPS2, RMDN1, POU5F1B, FADS3, RPS13, RPL14, F2RL2, ABCA3, CYCS, CCDC78, ZNF285, DNMT3A, PDXP, ZNF7, RPLP1, RPL27, RPL4, ZNF146, ZNF354A, CCT6A, CABLES1, ORAI1, SLC25A22, SNX16, TMEM201, SOX8, KNOP1, RPS18, NOP56, CAMLG, SLC25A6, LHX6, RPS26, TMEM45B, GTPBP3, PLEKHF2, MRRF, PTPRT, PDCD11, TWNK, CNOT10, MGAT4B, ZNF48, ZFAND1, FGF14, NSMCE2, DPH2, JPT2, CLNS1A, SFRP4, GNL2, ZNF721, ZNF141, TMEM132A, SNX8, MTIF2, PTMA, HTRA2, ADSL, DKC1, DNAJA3, NELFCD, NACA, ZNF740, SFXN4, AIFM1, ACRBP, TRIM25, MRPS28, HSPA9, ATP6V1C1, TRIQK, INTS8, ULK3, DSCC1, CPNE7, GNL3, ZNF74, ATP13A2, LRFN1, NAP1L1, HSPBAP1, ALX3, HSF1, SUPV3L1, RPS7, E2F5, HNRNPAB, JRK, COPS5, POLR2K, GRPEL2, PYCR3, PANX2, LAMP5, WWP1, GGCT, TRUB2, RPUSD4, VARS2, MTHFD2, ZP3, GEMIN6, FOXS1, RAP1GAP, HSPD1, TXNRD1, RPS21, RINL, RPS8, CCT3, RPS23, VDAC1, TATDN1, NIT2, RNF144A, HPN, RPL28, GRPEL1, GUSB, RUSC1, RRS1, EEF2, ACSS1, LRRC56, MEN1, GATAD2A, FBXL18, UQCRB, NIPSNAP1, RABGGTB, PABPC4, BOP1, LARP1, LRATD2, ADO, UCK2, HNRNPF, MEX3A, ZNF547, PRR7, AIF1L, FBXL6, OXSM, ZSCAN16, ESRRA, GBA2, RPL12, SOX4, CEP63, TYW2, SMG7, CTHRC1, YPEL1, TOMM70, UBAC2, PABPC1, OXA1L, GPC2, UBE2E1, ZC3H8, PA2G4, RALA, SBK1, GID8, HNRNPL, ABCC5, EIF3E, DND1, VIRMA, NFS1, CMTM4, ANKRD29, CLEC18A, ZNF480, PYCR1, TRAF7, STAU2, MTHFD1L, SCRIB, RSL1D1, EIF4B, ZNF3, ELOC, RPL31, POLR1F, ALKBH2, ACTR3B, SOX12, RPL7, NUCLEOLIN, FHIT, ASPN, ABCC4, TAF12, FKBP4, NPM1, PDIK1L, DNAJB11, BSPRY, ZNF664, PSMD11, CS, IER3IP1, EIF2A, NDUFAF6, SLC39A4, ZFP69B, YPEL2, ZNF707, SRPRB, RPIA, EIF1AD, RPL8, RAB3D, GRSF1, SLC29A2, ZFP62, ADRB2, RPL6, PABPC3, METAP1D, PTGES3, WDR75, RUVBL1, HOXA4, HES6, CDON, FBP1, HOXC6, BMP6, TRIM27, COA7, LIG3, CHMP4C, MAL2, CYTH3, FARSB, CYC1, ECE2, CABP4, TMEM183A, SERP1, MORC2, TXNRD3, USP22, GRINA, MSI1, RIMKLA, EIF3H, RGS10, SMYD3, TMEM69, BZW2, ASNS, NDUFB9, CLPB

Column: 41389_2019_180_MOESM9_ESM.xlsx-Underexp_Hom_vs_No_Alt-Gene
Caption: Supplemental Table 5
Genes (799): RTL5, RAB40A, HMGN4, TP63, ANKRD42, ACO1, ZNF215, TOR1AIP1, NYNRIN, ITGA3, GSTM3, SPRY2, P2RX1, UFSP2, TMEM200B, SKIDA1, ANXA2, DLL1, DPY19L1, WNT4, WFDC2, TUSC3, FBXL22, JPH4, DLG4, NCMAP, KLF9, PLXNA2, SLC4A11, REEP2, BNIPL, COL4A6, ADAM28, MEIS2, FURIN, RPRM, HR, SERPINB5, PDZRN4, PSTPIP2, TGFB1I1, TLE2, PPARGC1A, EPM2A, TEAD3, SH3RF2, PIGB, NLGN3, PCM1, MICU3, DRC11, PDPN, PIGZ, INTS10, MLC1, KLK1, SYNGR1, FBXO27, DSTN, CAVIN1, LYNX1, GSTM5, CTF1, INF2, PRDM6, EPDR1, LIPE, ADH5, FAXDC2, RCBTB2, CHRNA2, F10, FBXO17, CNN1, COCH, CHMP7, PLEKHG5, PRNP, PRKCB, TRIM34, CYTL1, CES1, JAKMIP1, IDI1, FZD3, LACC1, PDE8A, KCNE3, SV2A, TRPM6, CCDC68, EFS, TRPC4, AP4S1, EID3, PRR15, DUSP10, TSPAN18, KCNB1, B3GALNT2, ARHGEF17, GOLGA7, ZBTB4, IL1R2, RNASE4, FBXO7, PDK4, FAAP24, CETN2, MKX, CCDC89, MASP1, SLC22A17, PLLP, VPS18, FLVCR2, COL23A1, PPP1R1A, PI4K2A, EVA1C, COPZ2, ENHO, VPS39, LHFPL2, SCRN1, ITFG2, NMUR1, APOBEC3C, VPS45, SPRED1, AHDC1, NPM2, DPYSL3, MYOF, CDC37L1, FZD7, ME1, BCL11A, DMKN, EPHX2, HS6ST1, PLEKHG4B, JAZF1, ANXA1, CSGALNACT1, R3HCC1, GNAZ, CCAR2, ANGPT1, BIN3, EPHB6, JPH2, MCC, WRN, INPP5F, NHS, SLC8A1, ACTA2, POFUT3, KCNK3, TNS1, PGM5, DOCK5, TOE1, GPRASP1, RBPMS2, ANKRD53, VPS35L, MAK16, INTS9, LAMB3, SLC2A4, CAMK2G, B3GALT2, ETNK2, PPP3CB, LAMB2, ELP3, PRDM8, LARGE1, ANKRD35, DOK4, TRIP6, PRICKLE2, ATOH8, NRK, GLI2, CELSR2, SERP2, TIMP3, RMDN2, CHRDL1, RASL12, SLC6A16, SMAD3, TBC1D19, B3GNT9, SLC22A3, ZNF154, CYP27A1, RND2, PDE11A, JAM3, IDNK, CYP3A5, FBXO16, NEURL1B, TPM1, FAM124A, SPOCK3, CSRP1, CAPN1, OXER1, KRT5, TES, MPP1, TM2D2, ARHGAP1, GPRC5B, KCNMB1, FRMD6, ST8SIA1, DUOX1, KIF13B, CLIC6, RGS2, EFEMP1, VSTM4, LONRF1, MRAP2, TBC1D10A, WDR33, SHISAL1, VCL, SORBS3, RUSC2, PTPRU, SRD5A2, ARHGEF4, GTF2E2, KCTD9, BNIP3L, CASP9, ZNF655, SANBR, CD44, FLRT3, ZNF883, DENND2B, PGAP4, INKA1, CACNG4, CPXM1, PTGIS, TMEM37, MAPRE1, CYP46A1, EFNB1, PGR, WFS1, TUBA1A, RGS12, SIK3, CDHR1, TUBG2, FEZ2, MYADM, NUDT15, NHLRC3, PALMD, ATP6V1B2, TRO, CAMK1G, NDEL1, FAT2, FDFT1, DUSP3, APH1B, MMP28, STAT5B, SPEG, CLU, KNDC1, CHST2, MICALL1, PRSS12, CCDC181, SGCB, PDLIM2, COL13A1, GNAO1, TMEM35A, RDH5, HACD1, TACC1, ABCC3, SUSD4, SOX7, IRAG1, PPP1R3B, NACAD, MYOCD, TBC1D1, ESYT1, BEX1, GPR161, FXYD6, RIPK1, ZNF415, CRISPLD2, BHMT2, MPZL2, TGM1, VANGL2, QPRT, SH3BGRL, KRT14, CCDC81, SMARCD3, PLEKHA6, CACNA1H, SCN5A, AHNAK2, CAV1, FAM184A, ZNF185, TBL1X, PGRMC1, TSPYL1, EFEMP2, PGF, GNAI2, NELL2, GFRA2, TFPI, F11R, EVC, SAMD14, ADAMTS5, SLC14A1, TP53INP2, CALM1, LRRC4, GLIS1, BMP1, LRFN5, DMTN, TIPARP, CCDC85A, PIPOX, CFL2, TMEM51, RIMKLB, DUSP4, CAPG, CHST9, EVC2, PARVA, STARD8, NDRG2, SPOP, ITGB4, UBE2QL1, ICA1L, INKA2, CCDC8, CDKN1C, ASH2L, SMIM10L2B, NTN1, WDR1, SRF, ABHD16A, CD59, PPP2CB, RAB40AL, FGF2, CDC42EP4, ITIH5, FAT3, PNMA1, SLC2A9, PLCH2, MSRB3, ANGPTL4, CHST3, GALNS, ZNF853, ST6GALNAC2, EPHB4, SGK1, KCNH2, TSHZ3, TMEM158, CDC42EP5, UNC5B, HLF, SLC9A1, KCNAB1, GPD1L, CAT, MROH7, AS3MT, MCPH1, LCAT, SIK1, PDE4A, ALDH1A2, SNAI2, VWCE, HOXD13, GSTP1, RFX2, EMID1, GAS1, LPIN1, GABARAPL1, SLC16A5, CD248, KLF8, PTK2B, OLFML2A, ATP2B4, OSTM1, OGN, SPATA18, PDE7B, GNB5, SLC39A14, EPHB1, ROR2, MYH11, ITPK1, MYLK, FBLIM1, NCAM2, CACHD1, STAT3, CORO1C, TMLHE, VAMP3, NGRN, RHOBTB2, CALD1, LEPROTL1, TCEAL2, HS3ST3A1, NEIL2, KIAA1614, CAVIN2, SPART, TCF7L1, MPPE1, MYORG, CTSB, MAMLD1, ACTN1, ZNF454, ATCAY, TDP2, RBM38, ZNF516, ST3GAL5, BAHD1, STAR, STK33, XPO7, ZNF395, CADM4, RIN3, CIB2, NEDD9, HSPB8, SRPX, TINCR, FADS2, ANO1, ADRA1A, SYNM, SPATA6L, USP11, KCTD14, MROH8, INHBE, FLNA, NINL, PHLDA1, FOXO1, CAP2, PIP5K1C, AVPI1, MED21, PDE4D, POPDC2, LRRC34, SNX7, PIK3R1, DCHS1, GCOM1, THSD4, MTMR7, DUSP6, FOXF1, GDE1, PTN, PPL, KANK1, MSRA, SMTN, FGFR2, NECAB1, ARHGEF10, DNAJB5, ARHGAP20, ARMCX1, CELSR1, DENND2A, ADGRG2, CA11, PRDM11, DAB2IP, LIMS2, TCEAL5, VEGFA, NRBP1, NNT, ASB2, ITGA2, PDGFC, EXTL3, TRIM29, COG7, TVP23A, CDH2, DVL2, CLXN, SH3PXD2B, ELFN1, UBXN8, ERICH1, STARD4, PRRG4, TNFRSF10C, VWA5A, S100A16, ABCC6, SLC16A2, NIBAN1, CRY2, CCDC178, PHYHIPL, AOX1, ACTG2, PTGDS, TRIM35, IVNS1ABP, UST, TRPV4, TMEM8B, ROBO1, ILK, ZC3H12B, RGN, FAM107A, CPPED1, FERMT2, DDIT4, ENTPD4, ACTB, LMO4, CHRM1, TMEM14C, PLEKHG3, RHOB, SLC27A3, ZC4H2, MTMR10, SS18, MR1, PRELID2, PARM1, DST, NYAP1, RAB38, SH2D4A, NDC80, DZIP1L, SOX15, P2RY2, SMIM10, ZDHHC2, NR3C1, IL17RE, AJUBA, ITGB6, EFHC2, UFM1, NPR3, PCDH7, EIF4E3, ATAD3C, KBTBD11, EBF4, NEFH, EYA4, PGM1, GJA1, LURAP1, VMA22, NUDT18, PERP, TENT5B, CCDC25, COL17A1, TMEM127, CDH3, TTI2, PLP2, RNF122, PRIMA1, FGFR1, CACNB4, GSR, CDAN1, CCDC32, TRIM6, ITM2B, REEP4, WNT5B, NAALADL1, ACSF2, ACOX2, PHF19, CFD, TTC23, GCNT2, DDX24, DLEC1, FZD1, ADGRA2, TNFRSF10B, DOK7, ARL4D, SEMA6D, PDLIM1, ADGRB2, EOGT, FEZ1, KRT222, PYGB, TGFB3, FOXQ1, SLC35F1, TMEM61, B4GALT1, LPAR1, FLNC, PHYHIP, SLC47A1, CBX7, CHST15, NAT1, POLR3D, CNOT7, GJD3, AOC3, ADCY5, PLCL1, RIN1, ERBB2, CDADC1, CLIC3, SPON1, KIAA0232, B3GNT8, CPAMD8, WFDC1, ITM2A, PHF11, KANK2, SARAF, PARD6G, ARHGAP23, MSMB, ERI1, DKK3, MPP2, SOBP, KCNJ8, FAM153A, GPC1, RASD2, HK1, PLEKHA2, PITPNM3, CIBAR1, FAM86B1, PPP3CC, TENT5A, PLEKHG2, PER2, ITPRIPL1, CLIP3, HFE, KCNIP3, MAGI2, NPR2, RRAS, TSPYL2, TSC22D3, NTRK3, RNF112, CHD5, PRRX2, MTUS1, INSYN1, PRTFDC1, GPR135, VPS36, LGR6, EHD2, SLC2A5, SCUBE3, B4GALT6, GSTM4, TMEM237, MXRA7, GABRE, SLC24A3, HIF3A, ANKRD65, MYL9, COL27A1, MELTF, VPS37A, CEND1, PARP3, TBXA2R, PBXIP1, TCEAL1, DGKA, GLRX, EFHD2, DOCK3, RBBP7, EPB41L1, FHIP2B, TNKS, TECPR2, ENPP6, RHBDL3, ID2, GSTM2, NTF3, ACSS3, CSTA, CYP4B1, DCTN6, FUT4, ASAH1, CAV2, GPX7, HHAT, ITPKA, NAV2, HOXD10, SCARA3, PHYHD1, LMOD1, ID4, TRMT9B, ANO4, VILL, STX12, SLC12A4, RARG, PBX1, BEGAIN, ARHGEF9, CDH23, PLAG1, FBXL7, RBPMS, UBXN10, PNCK, B3GALT4, PGBD5, HAAO, TWIST2, PTGER2, RGS22, MTMR9, PNMA8B, TIMP4, NCS1, PER1, ADD1, TP73, SPTAN1

Column: 41389_2019_180_MOESM7_ESM.xlsx-Upregulated_phosphope_1_99-Gene_names; 41389_2019_180_MOESM7_ESM.xlsx-Upregulated_phosphope_1_99-Gene_names_1
Caption: Supplemental Table 3
Genes (37): LRRFIP1, MAP7D1, NOP58, MICAL1, DOCK7, THUMPD1, ZC3H11A, CHEK2, MAP1B, CNNM4, SLK, GMIP, EIF2S2, JUP, RPS6KA1, CNOT12, MCAM, HSPB1, SCAF1, ZMYM4, NELFE, EIF4EBP1, ZMYM3, AEBP2, AKAP12, SPAG9, CDK16, CBLB, PI4K2A, TP53BP1, BOD1L1, BUD13, PAPOLA, STRIP2, GSK3B, SET, AAK1
